Source: Rummagene, which extracts columns of genes from supplementary tables. Genes are given as human symbols even where the study used another organism, and not in the table's order.

Genes (35): BIRC5, DNMT3B, HSP90B1, BRCA1, MMP9, CCL2, PRKCA, TWIST1, SRC, CDC42, JUNB, CFLAR, ICAM1, CTNNB1, CAV1, MYC, PLCG2, XIAP, MAP3K7, CASP3, TLR4, DNMT1, MCL1, NFKB1, PAX8, MAPK8, PLCG1, HMGA2, RAC1, EZH2, MMP3, MMP1, ZEB1, PDCD4, CXCL1
Column: peerj-10-12942-s014.xlsx-Sheet1-Gene_name
Caption: Appendix 1.Information about related target genes predicted during the treatment of glioma by cordycepin combined with doxorubicin  Click here for additional data file

Paper: PMC8855715
